Paper: PMC9012887
Source: Rummagene, which extracts columns of genes from supplementary tables. Genes are given as human symbols even where the study used another organism, and not in the table's order.

Column: iovs-63-4-8_s013.xlsx-Sheet1-Table_S4_Differential_Methylation_of_genes_in_Groups_1_2_and_3
Caption: is true of three of the five crystallin genes in group 2 (Table 2, **Supplementary Table S4**)  Supplement 13
Genes (9): CRYAA CRYAB CRYBA1 CRYBA2 CRYBA4 CRYBB1 CRYBB2 CRYBB3 CRYGN

Column: iovs-63-4-8_s009.xlsx-Sheet1-Table_S2A_Complete_list_of_matrix_p-values_number_of_matches_and_average_correlation_of_group_1_transcription_factors_with_group_1_genes
Caption: factors with binding sites in all members of each group regardless of R2 in **Supplementary Tables S2**  Supplement 9
Genes (304): AP5Z1 ARNT ARNT2 ASCL3 ATF1 ATF2 ATF3 ATF4 ATF6B ATF7 BACH1 BACH2 BARHL1 BARHL2 BARX1 BARX2 BATF3 BMAL1 BMAL2 BSX CCDC160 CDCA7L CEBPB CEBPG CEBPZ CLOCK CREB1 CREB3L1 CREB3L2 CREB3L3 CREB3L4 CREB5 CREBL2 CREM CTCF DEAF1 E2F1 E2F2 E2F3 E2F4 E2F5 E2F6 E2F7 E2F8 EGR1 EGR4 EHF ELF1 ELF2 ELF3 ELK3 ELK4 EPAS1 ERG ETS1 ETS2 ETV1 ETV3 ETV4 ETV5 ETV6 ETV7 FLI1 FOXA1 FOXA2 FOXB2 FOXD3 FOXE1 FOXE3 FOXF1 FOXF2 FOXJ1 FOXJ3 FOXK1 FOXK2 FOXL1 FOXM1 FOXN2 FOXN3 FOXO3 FOXO4 FOXP1 FOXP2 FOXP4 FOXS1 GABPA GABPB1 GABPB2 GCM1 GCM2 GLI1 GLI2 GLI3 GLIS1 GLIS2 GLIS3 HBP1 HHEX HIF1A HIF3A HIVEP1 HIVEP2 HIVEP3 HMGA1 HMGA2 HMX1 HMX2 HMX3 HNF4A HNF4G HOXA1 HOXA10 HOXA2 HOXA6 HOXA7 HOXA9 HOXB1 HOXB2 HOXB3 HOXB4 HOXB5 HOXB7 HOXB9 HOXC6 HOXC8 HOXC9 HOXD10 HOXD4 HOXD8 HSF2 HSF4 HSF5 IKZF1 IKZF2 IKZF3 IKZF4 INSM1 JDP2 JUN KDM5B KLF12 KLF13 KLF15 KLF2 KLF3 KLF4 KLF5 KLF6 KLF7 KLF8 KLF9 MAF MAFA MAFB MAFK MAX MAZ MEIS1 MGA MLX MLXIP MLXIPL MNT MSC MSX1 MSX2 MTF2 MXD4 MXI1 MYB MYBL1 MYBL2 MYC MYCL MYCN MYF6 MYOD1 MYOG NFE2L1 NFIA NFIB NFIC NFIL3 NFIX NFKB1 NFX1 NFYA NFYB NFYC NHLH1 NHLH2 NONO NPAS2 NR1D1 NR1D2 NR1H3 NR1I3 NR2C1 NR2C2 NR2E1 NR2E3 NR2F1 NR2F2 NR2F6 NR4A1 NR4A2 PATZ1 PAX2 PAX5 PAX6 PAX9 PBX1 PBX3 PBX4 PINX1 POU2F1 PPARA PPARD PPARG PRDM1 RARA RARB RBPJ REL RELA RFX2 RFX3 RFX4 RFX5 RFX6 RFX7 RORA RORB RORC RREB1 RXRA RXRG SCX SFPQ SIX1 SIX2 SIX5 SIX6 SMAD1 SMAD2 SMAD3 SMAD5 SMAD9 SOX11 SOX12 SOX13 SOX14 SOX17 SOX18 SOX2 SOX3 SOX30 SOX4 SOX5 SOX6 SOX7 SOX9 SP1 SP2 SP3 SP4 SP5 SP8 SPDEF SPI1 SPIC SREBF1 SREBF2 TAL1 TAL2 TCF12 TCF15 TCF3 TCF4 TCFL5 TFAP2A TFAP2B TFAP2C TFAP2D TFAP2E TFDP2 TFDP3 THRB TLX1 TLX2 TWIST2 USF1 VDR VEZF1 WT1 XBP1 ZIC1 ZIC2 ZIC3 ZIC4 ZIC5 ZNF148 ZNF740 ZNF76

Column: iovs-63-4-8_s010.xlsx-Sheet1-Table_S2B_Complete_list_of_matrix_p-values_number_of_matches_and_average_correlation_of_group_1_transcription_factors_with_group_2_genes
Caption: group 1–specific transcription factors in common (of 13 and nine in Table 5 and **Supplementary Table S2**)  Supplement 10
Genes (147): BARHL1 BARHL2 BARX1 BARX2 BSX CCDC160 CDCA7L CTCF E2F1 E2F2 E2F3 E2F4 E2F5 E2F6 E2F7 E2F8 EHF ELF1 ELF2 ELF3 ELK3 ELK4 ERG ETS1 ETS2 ETV1 ETV3 ETV4 ETV5 ETV6 ETV7 FLI1 GABPA GABPB1 GABPB2 GCM1 GCM2 GLI1 GLI2 GLI3 GLIS1 GLIS2 GLIS3 HBP1 HHEX HMGA1 HMGA2 HMX1 HMX2 HMX3 HNF4A HNF4G IRF1 IRF2 IRF4 IRF5 IRF6 IRF7 IRF8 KLF12 KLF13 KLF15 KLF2 KLF3 KLF4 KLF5 KLF6 KLF7 KLF8 KLF9 MSX1 MSX2 NFX1 NHLH1 NHLH2 NR1H3 NR1I3 NR2C1 NR2C2 NR2E1 NR2E3 NR2F1 NR2F2 NR2F6 NR4A1 NR4A2 PAX2 PAX5 PINX1 PLAG1 POU2F1 RARA RARB RFX2 RFX3 RFX4 RFX5 RFX6 RFX7 RXRA RXRG SCX SOX11 SOX12 SOX13 SOX14 SOX17 SOX18 SOX2 SOX3 SOX30 SOX4 SOX5 SOX6 SOX7 SOX9 SP1 SP2 SP3 SP4 SP5 SP8 SPDEF SPI1 SPIC STAT1 STAT2 TAL1 TAL2 TCF12 TCF15 TCF3 TCF4 TFDP2 TFDP3 THRB TLX1 TLX2 TWIST2 VDR ZIC1 ZIC2 ZIC3 ZIC4 ZIC5 ZNF148 ZNF740

Column: iovs-63-4-8_s011.xlsx-Sheet1-Table_S2C_Complete_list_of_matrix_p-values_number_of_matches_and_average_correlation_of_group_1_transcription_factors_with_group_2_genes
Caption: binding sites in all members of each group regardless of R2 in Supplementary Tables S2A–**C**  Supplement 11
Genes (272): AP5Z1 ARNT ARNT2 ASCL1 ASCL3 ATF1 ATF2 ATF3 ATF4 ATF6B ATF7 ATOH1 ATOH7 ATOH8 BACH1 BACH2 BARHL1 BARHL2 BARX1 BARX2 BATF BATF3 BHLHE40 BHLHE41 BMAL1 BMAL2 BSX CCDC160 CDCA7L CDX1 CDX4 CLOCK CREB1 CREB3L1 CREB3L2 CREB3L3 CREB3L4 CREB5 CREBL2 CREM EHF ELF1 ELF2 ELF3 ELK3 ELK4 EPAS1 ERG ETS1 ETS2 ETV1 ETV3 ETV4 ETV5 ETV6 ETV7 FERD3L FLI1 FOS FOSL2 FOXA1 FOXA2 FOXB2 FOXD3 FOXE1 FOXE3 FOXF1 FOXF2 FOXJ1 FOXJ3 FOXK1 FOXK2 FOXL1 FOXM1 FOXN2 FOXN3 FOXO3 FOXO4 FOXP1 FOXP2 FOXP4 FOXS1 GABPA GABPB1 GABPB2 GATA2 GATA3 GATA4 GATA5 GATA6 HBP1 HELT HES1 HES5 HES6 HEY1 HEY2 HEYL HHEX HIF1A HIF3A HLF HMBOX1 HMGA1 HMGA2 HMX1 HMX2 HMX3 HNF1A HNF1B HNF4A HNF4G HOXA1 HOXA10 HOXA13 HOXA2 HOXA6 HOXA7 HOXA9 HOXB1 HOXB13 HOXB2 HOXB3 HOXB4 HOXB5 HOXB7 HOXB9 HOXC11 HOXC12 HOXC13 HOXC6 HOXC8 HOXC9 HOXD10 HOXD11 HOXD12 HOXD4 HOXD8 ILF2 ILF3 ITGB3BP JDP2 JUN KLF12 KLF13 KLF15 KLF2 KLF3 KLF4 KLF5 KLF6 KLF7 KLF8 KLF9 MAF MAFA MAFB MAFK MECOM MEIS1 MEIS2 MSC MSX1 MSX2 MYB MYBL1 MYBL2 MYF6 MYOD1 MYOG NEUROD1 NEUROD2 NEUROD4 NEUROD6 NEUROG1 NFAT5 NFATC1 NFATC2 NFATC3 NFE2L1 NFIL3 NFX1 NHLH1 NHLH2 NKX2-1 NKX2-3 NKX2-5 NKX2-8 NKX3-1 NPAS2 NR1H3 NR1I3 NR2C1 NR2C2 NR2E1 NR2E3 NR2F1 NR2F2 NR2F6 NR4A1 NR4A2 OLIG2 PAX2 PAX3 PAX5 PAX6 PAX7 PBX1 PBX3 PBX4 PINX1 PKNOX1 PKNOX2 POU2F1 POU3F1 POU4F1 POU4F2 POU4F3 POU6F1 POU6F2 PRDM16 RARA RARB RFX2 RFX3 RFX4 RFX5 RFX6 RFX7 RXRA RXRG SCX SOX11 SOX12 SOX13 SOX14 SOX17 SOX18 SOX2 SOX3 SOX30 SOX4 SOX5 SOX6 SOX7 SOX9 SP1 SP2 SP3 SP4 SP5 SP8 SPDEF SPI1 SPIC TAL1 TAL2 TCF12 TCF15 TCF3 TCF4 TEF TFAP4 THRB TLX1 TLX2 TRPS1 TWIST2 VDR XBP1 YY2 ZNF521
